Paper: PMC4696469
Gene lists read by software from the paper's tables and supplementary files (Rummagene). Names were converted to human gene symbols, whatever the organism studied; row order is not kept.

Column: mjhid-8-1-e2016003.nxml--Cytokines
Caption: were higher in the NR group than in the SVR group, P = 0.021 (**Table 2**)  Pre-treatment Cytokine concentrations in serum from SVR and NR patientsIL-1βIL-1RAIL-2IL-2RIL-4IL-5IL-6IL-7IL-8IL-10IL-12p40/70IL-13IL-15IL-17TNFαIFNγGM.CSFMIP-1αMIP-1βIP-10MIGEotaxinRANTESMCP-1IFNα
Genes (13): IL6, CXCL10, CXCL9, IL13, IL15, IL7, IL2, IL17A, CCL2, IL10, CCL5, IL5, IL4
